Gene lists read by software from the paper's tables and supplementary files (Rummagene). Names were converted to human gene symbols, whatever the organism studied; row order is not kept.

Genes (30): HAND2, FYN, PIK3R3, PGR, ISG15, DUSP4, PLAC8, ADAMTS7, CLDN4, CRIM1, MMP2, MSH2, VEGFA, FN1, MUC1, REV3L, FOS, MX1, SPP1, STAT1, AXIN2, IL6R, LIF, NR1D1, S1PR2, ESR1, DNM1, KLF6, LTF, CXCL11
Column: 40104_2025_1318_MOESM2_ESM.xlsx-S1-Unnamed_1

Genes (2308): NRARP, FREM3, ELF3, C1QTNF6, CAPS, AMPH, MTUS2, GPNMB, ADGB, CROCC2, PLA2G4A, ARL4D, ATL3, CGAS, GABRB1, CUX2, GPR83, TDO2, ADAM19, CERS1, PRR5L, ULK2, GLI4, SPAG5, STK17A, TEAD4, MFHAS1, ANO10, AGTRAP, DUSP14, EMID1, KRT80, TMC4, TOR3A, RGMB, FSD1, MAFF, RAP1GAP, SDK2, B3GNT9, TRIOBP, TCAIM, SOX7, COL6A2, EEF1A2, SERPINI1, SPINK7, CNTN1, HNF1B, POGLUT2, SLC9B2, SAMD14, LMTK1, RGL3, CACNG1, CFAP221, ZNF569, IRF4, EPOR, MUC4, FOXL2, POFUT4, PPM1D, PCK1, EFCC1, WSCD2, F3, ECE2, TTC7A, TIGD3, PI16, MTARC1, PKNOX2, TMTC2, ABCG2, ADORA3, GAS2, NAT16, RBM43, PLA2G15, TTR, NDRG4, PROM2, JPH4, S1PR2, CACNA2D1, IKBIP, CLDN7, ANXA2, MAST2, ALOX12, NLN, SLC5A6, ST6GALNAC2, LYPD5, GPR31, ATP6V1G2, VAV1, NACAD, GPCPD1, PNPLA1, APRT, KCTD19, NSMF, DTNA, RSPO1, INPP4A, GPR150, VANGL2, RCAN1, SLC16A1, TSPAN13, ANGPTL8, TRAPPC10, RAB24, COL11A1, SHANK1, VAT1L, C1QTNF2, SLITRK4, ROR1, TNFAIP8, THBS2, GREB1, NHS, CIDEA, CRIM1, SQOR, CIB1, RARG, NLGN3, MST1R, DNAH9, KLK8, SLITRK6, SCN2A, PRM3, EDA, ADGRA2, CD300E, GALNT1, NLRP1, CD36, LRRC74B, ADAMTS12, LPGAT1, MB21D2, SVOP, DAB2, NRXN2, MESP2, GPLD1, KIF20A, LAMP3, TENM3, SNAPC1, TXNIP, TLR5, DDO, DPEP3, SMURF1, CDS1, SPATS2L, CERCAM, SYNE2, SLC38A2, LY6E, PML, FOXE3, ZNF423, FAM43B, SH3KBP1, JADE2, FREM1, SHC2, TLL1, BACE1, COL1A1, ARK2C, ALOX5, TMEM176A, DGKD, TRAFD1, CNP, ADAMTS3, FUT4, CEP89, GPR153, MAP3K12, CEBPB, GAREM1, OLFM4, MORC3, SLC12A3, ATP12A, GABRA4, EXTL2, TUB, SLC4A4, LBP, DSC3, MEP1B, TRERF1, IGDCC3, ALDH18A1, FAABTP, SUSD1, NHERF4, POF1B, GLT1D1, ABCC3, LIMK2, GRHL2, NES, HSH2D, ZC4H2, HOPX, TTLL6, DENND2D, UST, FAM234B, COL21A1, FBXO40, EFCAB6, FNDC5, CDC20, C1QTNF1, CCL19, DRC1, PLEKHG6, PLD4, SH3GL3, SMTNL2, ADCY8, PUM3, HOMER1, SLC46A3, IFNE, PTPN22, TTYH2, ABCG1, COL1A2, NECAB3, PLXNA3, GADD45B, ATG10, PRRX2, CLEC4F, AMACR, MYH7B, PSD2, HECW1, TFAP2C, HOOK1, FITM2, CXCR6, GNG8, ARID5A, IGDCC4, CAP2, TTC39B, ADAMTS14, LGI4, NPTX2, INSYN2A, SLC25A38, MSLN, CCDC159, CELF4, LAIR1, FAM76A, XRN2, SEMA6C, MYRF, TNFSF15, TAF4B, CYGB, FGF11, MX1, TRANK1, ST3GAL3, ABCA2, ENPP4, ACADL, ROS1, TRABD2B, SLCO4C1, FKBP14, INSIG1, KCNC3, SAMD9, ECI2, EPSTI1, NEU1, TYK2, ADCY5, S100G, CCDC136, ATP2C2, ABLIM3, AGTR2, WNT7B, BCAS3, STEAP2, MYCBP2, ADGRL3, COL16A1, CCNE2, DBN1, SLC24A4, MFGE8, HK3, GGCT, CMTM3, FGFRL1, SCN8A, PDK4, CASS4, TSPAN1, PTGER4, RIMS2, MEX3B, EIF4EBP1, FAM110B, SSTR1, DNAH10, PSD, DTX3L, BTBD16, PLB1, HOXD10, IL6ST, MMP24, SDC4, BNC1, CA4, CLEC2L, ZSCAN2, PP2D1, FGF9, CCN4, CCNB3, NUPR1, MPZL3, IL33R, LRRTM1, TAGAP, LRRC55, CLIC1, MMP17, CCN6, ZFP36, SCLY, AR, OXTR, CERS6, TCHH, SERTAD4, ETV2, CEP85, TIMP2, PGF, CACNA1B, ELAVL2, TSTD1, GPC6, LGI2, CRYAB, PSMF1, PRRT2, RAB17, STC2, KCNAB2, CAMKMT, TMBIM1, TNNT1, ROR2, SUFU, TULP1, CDC25B, COLEC12, LINGO1, MEI4, PROB1, PROSER3, INTS9, SLC15A1, CTPS1, CMTR1, GLI1, GJC1, GXYLT2, SACK1G, CNTNAP2, SESN3, QSOX1, C2, SPIN4, PECAM1, ELF4, PAK3, ATP13A4, CDC42EP2, CDON, NOXA1, CGN, GPT2, HAO1, NOSTRIN, INHBA, RTN1, SMTN, TAC3, SH2D3A, NMI, COL23A1, FABP3, HOXA1, NCAM2, PWWP3B, TNC, LIMCH1, GRIK1, SLC15A3, ITGB8, SLC30A5, RASD2, NEFM, RHBG, GPRIN3, SLC5A9, PIP5K1B, CMTR2, LY6H, TREM2, RIPOR3, COXFA4L2, KRT5, UNC13B, RIMKLA, SPEF2, SH3RF3, DAW1, INHBB, HAL, FBXO33, ACP3, ACOT8, LRRC73, HNF1A, SIGLEC11, PYGO1, IL20RA, SLC16A4, ROBO3, SEMA3A, MYH14, RASSF2, KLF5, HOGA1, DYNC2H1, CLEC4G, PTTG1IP, ANK3, TBC1D2, FANCL, PPL, PAQR5, KLHL33, PPP1R15A, BMPER, MRC1, VILL, PTX3, P2RX1, HEXB, CASP3, KLK4, CROT, RIMS1, FAM133A, LRRC28, IL36R, TIMD4, SGPP2, ITGA11, COL8A2, GPR173, SLC28A3, MAGEE2, CASR, DDIT4, NYNRIN, NECTIN3, ATP8B4, NTN1, ADM5, CHST14, PLPPR3, DMXL2, CPT1C, PLAG1, ERBB3, NEU3, TRHDE, AXIN2, GANC, BCHE, CEP295NL, STARD5, CREB3L4, HERC5, KRT7, KCNIP3, ROBO1, ZNF318, SPRY2, RAD18, SCG5, CHN2, IZUMO1, SMO, PAQR9, CORO2B, FAM171B, PDP1, DENND2A, EVA1C, NIBAN1, EDN3, NT5C3A, PNPT1, L1CAM, SCARA3, AHSG, SLITRK2, SLC7A6, KIF5C, ABHD2, POLD3, GDNF, PSTPIP1, DSE, FOSL2, PODN, RWDD2A, CMTM4, APOE, PKDCC, CCL28, MDGA1, MBTD1, RASSF9, SDC1, AASS, GLO1, COPZ2, RSBN1, BACE2, RET, NEURL1B, PARPBP, GCNT1, PDP2, FAT2, ACADS, CLUH, MAP4K2, SKP2, MAPK8IP1, ATP10A, IKBKE, PLK2, IL15, PRDM8, RPH3AL, PRIMA1, ASRGL1, NDRG3, TTYH3, GINS2, ASPM, MMD, ADAMTS7, ACER1, LDLRAD3, CRABP2, SORCS2, TIPARP, CCDC158, FKBP5, TLCD1, UMAD1, LRRC17, PTK7, FDPS, STRIP2, SKP1, RAB29, VCPIP1, FBN3, SRSF12, PLCXD2, DST, RNASEL, SUSD4, OLFM2, MYZAP, DRC7, PLTP, SAXO2, MPZL1, IRF6, NRXN1, ATRNL1, CHODL, SERPINF1, ANXA6, IFT80, SCARF2, SLC26A3, TRIB3, FUCA2, SGCE, BHLHE41, MASP1, TCEAL9, PRKRA, BCAS4, MARVELD3, RSAD2, ZCCHC2, RIPK3, C2CD2, CSKMT, ANKRD66, PIANP, BMP6, ITGA8, EHHADH, TACR3, ENTHD1, PRICKLE3, IL1R2, TM4SF1, TMEM52, PCK2, TSPAN3, TDRD7, SDC2, HECTD2, IRF3, LMTK3, TMEM92, SIX1, SEMA4B, MC4R, BMX, KIF26B, PJA1, PTCH2, PIK3R2, PXDN, IGLON5, DNASE1L3, SYN2, PVR, MLKL, LFNG, RAB39B, UNC5C, MMP12, TLE2, LAMB1, QPRT, RASEF, SPOCK1, RASGEF1A, ARHGEF38, TRPV3, FAM171A1, EPHB3, CREM, ANKRD24, LIN7A, EFHD1, GPX7, FBXL7, TSHZ3, EBP, ZC3HAV1, BMP2, FBLN7, NCAPG, HES4, TJP2, GLT8D2, PER2, HERC6, TRAM2, KCP, PRELID1, NFE2L3, SLC44A5, LARS2, TTC21A, CREG2, PLCD1, CRABP1, KAZN, CAPS2, HRH1, PIK3C2A, FNDC4, CCKBR, ARPC1B, DHCR24, MYH10, SMPX, GNG4, PIK3R3, GALNT13, NFIL3, ARHGEF28, PAFAH2, SEMA3F, CHST11, EPDR1, ZNF618, KY, STX11, NRP1, STAT1, P2RY6, WASF3, COL26A1, UBE2L6, CHEK2, SLC35B4, ZNF385D, GTF2E1, CSF2RB, TMEM37, DKK1, APCDD1, TSPAN11, IGSF10, PSMB8, MLF1, IGSF1, SLC25A15, PLPPR4, CHGA, GFAP, SYT2, IFI44, ECM2, ADD2, AIFM1, PBX3, CLSTN3, RGS22, CEP170, ELF1, AHDC1, SLC45A3, SPTBN5, RNF213, CXCL8, STOML1, ENTREP1, TRPM2, DRC2, VWA7, BSN, CCNB1, ADA2, XIAP, OSMR, SLC60A1, BGN, CITED2, USP25, GRK7, CENPF, SLC9A5, SLC9A2, WDR35, ZNF84, FGD4, ADGRB2, MAGED1, RNF34, B3GALNT1, ABHD17C, TNFRSF25, USP43, LAG3, SPAG6, APOBEC4, CD1E, OLFML3, CMTM7, RCOR2, CDK2AP1, ST3GAL2, PRRG4, SELE, TNR, FAM111B, OSBPL6, IRF9, MSH2, COPRS, MX2, IGFBP7, SLC35F4, SBNO2, CASZ1, GBX2, CHRNA3, JUN, ZNF608, BUB1B, TGM2, PSMB9, C5, REEP1, CCNJL, KCNA6, SLC44A4, IDH2, ATP1B2, PLCL1, STYK1, ATP2B2, NANOS1, TUFT1, SPARC, AHCYL2, CCNF, SLC22A4, DLG4, KIAA1217, SNCAIP, TNFSF10, TRPM3, IL22RA1, VASH2, CHMP4C, CD207, PRSS16, NRSN2, TREX1, TCEA3, MFSD6, CXCL11, CRYL1, PRRG1, TRPV2, GNA15, HOXD9, MTCL3, MLEC, MEDAG, TTC22, TMEM121B, PURG, PGR, FADS2, AGR2, CCDC80, SLC12A1, UPB1, FAM227A, DACT2, CASP7, UBC, MELTF, TSGA10IP, CLIC5, FOXO1, AMHR2, EFHC1, DRP2, SEMA5B, ZNF185, TNFRSF13C, PTPRS, F11R, TMEM106A, PLXND1, WNT10A, SPEG, HACD4, SKIDA1, GJB2, RNF114, CIITA, UBALD2, CD276, FLRT1, NET1, SP5, SGCB, GPC4, SLC5A1, HTR2B, SLC52A3, PARN, GHR, HGF, LOXL4, NR1H3, FRY, SEMA3D, PARD6G, SNCA, CCDC81, RECK, SDK1, UCK2, TAF3, FABP7, EBI3, IGSF5, LRFN1, MOXD1, TMEM45B, ABCC6, EID2, SMARCA1, RGS5, ZNFX1, ENHO, FAM177B, KCNK5, STAP1, GAS7, PROC, MAP1A, PRTFDC1, TNFSF13B, NDC80, SLC16A2, ASTN2, ZFHX4, CDKN2AIP, STK4, SBSN, COL15A1, HAND1, CBLC, SDSL, IER5, SLC2A1, RALGPS2, PRSS12, CERS4, OSM, ZBTB16, TRIM21, NECTIN1, ASPN, PIBF1, DISP1, TIFA, UBE2E3, BICDL1, ITGA3, FHIP1A, ASTN1, LIFR, ADAMTS9, TMTC4, GPRASP3, CLDN1, CLN3, RGS1, SLC2A12, ALPK2, SLC5A11, GPR143, MDFI, FOLR2, EPHA4, PPP2R2C, BEND6, TPK1, CDC50B, DLGAP5, SNX7, KIF5A, HS3ST3A1, TSPAN33, GMPR, FRMD1, EBF4, MAL2, GRB7, IFI6, CRB3, HRC, JDP2, MMP19, CXXC5, ATXN3, FUNDC1, DCSTAMP, MYO5B, PSMA2, CHST15, CHD5, SNAP91, TMEM237, MMP1, CMC2, ZNF703, PARP9, FADS6, NALF1, PLD3, PTPDC1, SPP1, SBK1, HCRTR1, SVEP1, CNTNAP5, SCRG1, SHISA5, FMOD, TMEM212, ZC3H12D, SLC68A1, MAFB, TJP3, GPRIN1, TRAF1, PROX2, PALM3, EPCAM, ARHGEF16, FMN1, TRPM6, TRIM26, BMP7, LYN, APOC2, EZH2, SLC7A2, CST6, LEPR, ICMT, ASGR2, PAMR1, SYNJ2, COL5A3, FBXO41, CD68, IFIT2, FCN1, SPDEF, CDKL4, CRTAP, RGS4, P3H4, KIF1A, GATM, SLC25A30, KCNQ3, PRKAR1B, PHF11, PIWIL4, BPI, CRMP1, SEZ6L, CD209, MTF1, SCN4B, EMB, ZNF514, SOWAHB, PLOD1, MVP, CCND2, MYCL, TMTC1, GLIS3, SLC27A2, NEK2, FLNB, TENT5C, PLOD2, EZR, BDH1, TMEM140, PLAC8, RPRM, DBNDD1, C5AR2, CTSV, HTRA1, DYSF, CERK, PLD5, ACRBP, TRAM1L1, PRRX1, MAD2L2, EXOC3L4, TRIM56, KIRREL2, PROS1, PGBD5, MMP2, INPP5A, GNAT1, CXCL10, STAT2, FOXP4, GAB3, SC5D, IGF2, IKZF4, PMEL, TGFA, GINS3, CLDN4, SULF2, PGD, KLK7, MRC2, CDH18, CRHBP, IDO1, MOBP, MTUS1, CTDSPL, PRIMPOL, ATP9A, RAB20, SLC26A7, RAB3B, ACP5, GRK3, PLCD4, CRIPTO, PTDSS1, TRIL, CPE, VNN1, DNM1, CRISPLD1, KIF12, CCL21, DHX58, CD40, CPNE5, SEC23A, MMP11, SLFN12, LHFPL3, SP110, TCF7, RARB, EPAS1, CTSC, ZNF711, NECTIN2, NDUFAF5, CLDN3, IL15RA, SLC25A27, FOXRED2, CLEC6A, MNMIP1, RUFY4, PRRG3, BFAR, IFT56, AQP11, TMEM40, COL24A1, DAAM2, OLFM3, RASSF8, SAPCD2, ADRA2A, TFEC, GDPGP1, USP28, CD22, CALHM2, GRN, EFNA1, RHOBTB2, FRRS1L, ALAS1, ARMC12, FOXP2, ISLR2, TMEM200C, HOXB5, ZNRF2, TOGARAM2, TNIP3, TC2N, NAALADL2, POLR3G, GDF6, TYRO3, TMEM59L, FASN, CDC40, NABP1, VASH1, EFHB, STMN2, COL7A1, KCNQ4, FGFR1, GCLC, TCF15, LRRN3, SCNN1B, DIRAS3, FOXA2, PTGS1, LOX, FAM174B, SYT11, DAXX, TDRD9, PDE11A, DLGAP1, SSC4D, CDHR5, SLC26A6, TMEM132C, MS4A8, NPHS1, STK33, NGEF, RFX6, HS3ST1, GRID2IP, ATP6V0D2, MOB3B, PCDHB14, DNAH1, RNFT2, SPEM1, DIO2, SACK1A, FRMD4A, TCF4, TOP2A, CILK1, GHSR, GDA, PAQR7, B4GALNT1, PHF21B, TCIRG1, CLCA2, LURAP1L, NAMPT, SUSD5, NR1D1, HOXD3, PFKM, CSRP2, FAM163A, COL4A6, DNM3, LRTM2, FLNC, XAF1, XPR1, FAIM2, MAP4K4, CADM1, SLFN11, SOBP, SLC6A1, SOX12, TTLL1, FOXQ1, SPTBN4, PROKR2, TMEM26, TMEM158, DIAPH2, PUS1, RIMKLB, LRCH2, EPHB6, CCDC82, THEM4, CERKL, PRKAR2B, SLC36A2, PGAM2, ADAR, ARMCX1, SMARCD3, P2RY14, RIGI, CLIP4, PARP12, PIRT, GAA, ABAT, LGI3, APOBEC1, HOXD11, PAX8, KDELR3, FNDC10, FAM110A, KCNS2, FIBIN, EPHX1, MAP1B, CCR7, PIR, MROH7, NLRC5, MAFK, TMEM98, CCDC6, AGXT2, ANO5, OPRL1, PARP14, NAV1, PTPRZ1, ZNF391, NDRG2, ORAI3, CDH24, RTP4, SV2B, VCAN, ADGRB1, ARID5B, GADD45G, BNIP3, NRIP3, PPA1, GRIN2D, BCL6, FJX1, TRIM38, CHST2, IL17RD, CA10, EHD4, HIGD1A, IL6R, MERTK, CA3, ST8SIA4, TMEM125, PARP10, RAB9B, EMILIN2, SLC7A1, RICTOR, GALNT17, FAM222A, GIPC2, PALD1, MAGIX, NKAIN1, STRC, COQ7, TMEM107, IL2RA, SLC37A2, CDK1, ISG15, AGTR1, CXCL9, GGT1, EPHB1, DNAI1, IL16, CBLN3, SLC25A28, INPP5J, EFNA3, BTC, NPNT, SFMBT2, ISG20, SEPTIN3, MAP2, SETD7, FYN, EREG, ABCC8, KIF1B, DOCK5, ARHGEF17, SLC23A1, PTGFR, OTOG, COL6A5, NHSL2, CHRD, KLF4, AK9, TRPV6, MAP3K19, CNTFR, EXT1, CD4, IGSF21, GALNT15, KLHL14, PLEKHA1, NAPSA, FBLN1, NTN3, RAB6B, SH3GL2, CXCR2, ANOS1, FN1, ERAP1, B4GALT1, FCGRT, CDH1, RTN2, IL18BP, TNFAIP2, SLC25A48, NPTXR, MPP2, ARHGEF25, STAC, CDH26, ABI2, PORCN, LHFPL2, PISD, CHMP5, KBTBD11, VMAC, TMEM151B, DMD, SLC29A4, AK5, NT5DC2, SYNGAP1, DNAJB5, SHD, MROH5, SCN2B, FZD5, PIM3, ZNF362, NUMBL, FAM167A, CCL5, NCS1, SERHL2, UBA7, COL6A1, SLC1A4, CRY1, MET, WNT16, DIP2B, DUSP1, PRND, SCIMP, GFRA2, PGAP4, SLC34A3, NMT2, PLIN2, PIMREG, SAMD5, LMNTD1, TPST2, C1QTNF3, FGF5, NTM, NOL4L, PGK1, VSIG4, SCIN, DYDC2, DTX1, CDYL2, RUNDC1, MSI1, CD5L, MAP7D3, TAP1, IFI35, RBP1, PREX2, PRMT8, ADAM22, SFRP2, DYRK3, LRP3, ZFYVE27, FGD6, MKI67, SLC14A1, ATP6V0A2, FGF21, DEGS1, KLF6, SIGLEC15, CBX6, UNC119, HSPA12A, MLLT11, NME9, CYSTM1, THBS1, CLEC11A, TRPM1, FUOM, DPY19L1, TMEM205, OSGIN1, DBI, SPON1, HOXA10, PAPSS2, SLC47A1, HIF1A, SLC35C1, BRSK1, NPR3, CXADR, P2RY1, STYXL1, PLEKHA7, PTPRJ, TBC1D32, MRPL32, ABHD8, TMEM268, SNAP25, PROCR, SEMA3G, COQ10A, MEGF10, TTL, FAM81A, GLRX5, SLC7A10, HMOX2, PTH1R, PLA2R1, AGXT, ZNF696, PRPS2, TMEM116, KLF9, LNPEP, ST6GALNAC3, SLC2A10, COL3A1, ITGB6, IL31RA, LAD1, PARD6B, CCL26, PEBP4, AKAP7, NELL2, GCA, RACGAP1, SYK, SAMD8, KHNYN, TMPRSS4, TBC1D9, SLC17A9, TMEM184A, STX1A, ADAMTS15, KCTD1, CNTNAP4, LRP10, P2RX5, KLHL4, HFE, HSPB6, APLP1, BMPR1B, FAM216B, VANGL1, PLEKHG2, TMCC3, HEYL, HCN1, DCDC2, JAM2, COL9A3, EFNB2, KCNE3, NIBAN2, ADRA2B, ABHD1, CLIP3, CNIH2, ISLR, RCN1, EGFL6, SRPX, CNTNAP1, SBDS, SOAT1, CALCOCO2, RALBP1, CTSZ, LIX1L, SEMA6A, TOX2, SOCS1, AGPAT4, LOXL3, CCDC180, DAGLA, GLUL, SELENBP1, NIM1K, BDNF, SNTG1, FUT1, ARSI, FKBP10, TRIM25, NLRX1, TCN1, MBTPS1, TNK1, GPR87, CATSPER4, TMEM252, CDC45, ZBED8, SLC25A33, WNT6, CSRNP1, CLYBL, LYSMD2, S100A11, EMILIN3, ADA, LURAP1, PNMT, KIF13B, AFF2, CWF19L2, STUM, SLC27A4, TTF2, SYNRG, ENO2, CHRM2, WDR86, CD53, WHRN, TRAK2, SLC40A1, ANTXR1, LRRC30, CMPK2, CNTN4, CTNS, NTS, NRK, STK17B, BATF2, KERA, REV3L, PHF24, PSD4, CCDC60, RBM20, MARVELD2, MEGF9, KIAA1549L, DHRS12, NRL, IFT27, PPFIBP2, CD8B, SGTB, MANBA, PLAAT1, ZBP1, JAKMIP2, WWC1, WDR49, PPFIA3, FAM161A, UNC93A, DPYSL4, SANBR, CFAP157, FOXS1, ZNF428, SLC27A6, HIP1R, KIAA0319L, CIBAR2, DHCR7, MFAP3L, ARHGAP17, PPP1R3G, RNF19B, UGCG, SLC26A1, SHROOM3, CTBS, FSCN1, CX3CR1, SFRP1, KIF19, THBS4, NPDC1, AIF1, MTA3, SLC28A2, SPRN, TPRG1, CAPN6, GALNT12, CDH16, CMKLR1, ATP10D, ABCB10, DUSP15, ASGR1, PDCD1LG2, ANXA10, TMEM63C, HELLS, EDNRA, ADAMTS10, MEP1A, KRT14, ALDH4A1, WARS1, PTPRR, DPYSL3, CDH12, EPB41, SERPINA11, LRATD2, CFAP47, SLCO2A1, FBXL22, ATAD1, PNPLA2, TACSTD2, APOBR, DNMT3B, CDSN, COBL, PLEKHG7, FSTL1, AGRN, SLC35F3, PADI4, CIB2, ODAD2, SGK1, BCO2, BNC2, BCL2A1, PLXNA1, PLPPR5, TNFRSF18, DDX52, OGFR, ACSS1, BMP1, GABARAPL1, LDB2, LSP1, TPBGL, PACRG, COL4A5, TAFA3, HSPA6, GLIPR2, LGALS3BP, KRTCAP3, NGB, CXCR1, DGKE, EIF2AK2, SCUBE2, DZIP1, SV2A, FCER2, SORL1, LRRC4B, FRAS1, AGAP2, AMDHD1, KCTD17, SLC28A1, MTCL2, ANO4, GPC3, ADORA2B, SHISA7, PIF1, STRADB, SCARA5, RBBP8NL, USP54, SLC13A4, PATJ, RGS2, STRA6, CD274, RANBP17, NFE2L2, DRAM1, LAMA4, CLDN2, MSX2, OLFML2B, ERLN, ODAD1, PPP1R16B, METTL18, PYROXD2, TEAD2, KGD4, SOCS6, SPATA9, DUSP2, NBEA, ATAT1, GCNT4, BAIAP2, STOX2, FAM107A, SLC22A13, RNF144A, GPC1, ACVR1B, IQGAP2, IRS2, ANGPTL4, PLAGL1, DHRS3, DDAH1, GPATCH11, CAND2, ETS2, AQP8, SLC66A1, NHSL1, APLNR, DNALI1, IL1RN, RBMX2, SCN5A, ARHGEF19, RPS6KA3, CTXN1, SNAI2, SLC18A2, CENPE, HSPB8, THEM6, S100B, C1QTNF4, KDF1, CCDC28B, STXBP3, ZBTB10, ATP6V1B1, FEZ1, CACNA1A, TFRC, PMAIP1, OLFM1, TRIP10, BLVRB, FAM178B, GAL3ST4, DRC11, SLITRK3, COL5A2, UNC13C, IL7R, RAPGEFL1, COL12A1, IRF1, BRINP3, IHH, RNF175, CFLAR, DKKL1, ANGPT1, TMEM119, IL27, SLC3A1, ALDOC, BST1, BCL2L15, SERINC2, ABCD2, GLRX, IGSF6, PLXNC1, SFXN1, FLT3, CTH, GFRA1, RHBDL2, CAB39L, PTN, GRIK4, SSUH2, IGF2BP2, ALOX12B, PROM1, LCORL, OVOL2, BST2, ALS2CL, POP1, CHPF, ADAMTS20, GCM1, GPR45, DPEP2, PARP3, TM6SF2, BICDL2, GRM8, EFS, IP6K2, NUDT7, MCL1, TENT5B, RNF128, GZMA, NLGN2, OC90, PIK3C2G, CNN2, OCLN, PSEN1, B3GLCT, LRRC1, POU2AF3, CPT1A, GABRA1, SSTR2, NDE1, RNF152, FOS, RPP25, UTP18, CCDC171, ZNF804B, GPR75, MKRN2OS, RASGRP2, BRINP2, IFIT5, SLC39A2, CC2D2A, SGO2, ELANE, NFATC4, CHST10, MTARC2, CSDC2, IL11RA, CPNE4, NCAM1, MOK, NTNG1, IFIT3, SOX17, NCKAP5L, ARHGAP33, CKAP2, CCND3, FAM221A, SLC4A10, TMEM213, PCSK5, GRM4, HOMER3, RHOBTB1, PABPC1L, NEDD4L, CCDC149, TGFBI, LMTK2, LAMP5, IVNS1ABP, HAVCR2, SPINT1, CD79B, FMO2, ARMCX4, SLC16A11, MYO1E, WDR17, MUSTN1, ABCA3, FAM81B, EFNB3, PIEZO2, FAS, CD9, TGFB1, ARHGEF40, SPIRE1, HKDC1, NRXN3, CASP8, KCNH2, CCDC125, PGM5, ANKRD13B, ZNF300, BCL2L14, SUV39H2, NGFR, NFAM1, EFEMP2, RHBDL3, OXSR1, FGR, SUSD6, OTOF, PLSCR4, CDH4, PRR15, ERBB2, ZDHHC2, LGALS4, SDS, TMEM106C, PLA1A, SCPEP1, IFIH1, CAMK2N2, GPR161, UBASH3B, MRAS, GABRB2, DEUP1, CFH, ZBTB3, MPPED2, SERTAD1, HIGD1B, PPP1R9A, RAB25, SLC29A1, KIF21B, BCAT1, CDH6, CRIP3, PPIF, MINAR2, SLC22A23, TAP2, MAPK15, MMP23B, ZNF467, MVD, REXO2, FAM131B, LTBP1, BEGAIN, ZNF274, TTC29, FLRT3, KIFC2, GM2A, TMEM100, PLLP, RASSF1, TMEM176B, LRRC38, PITPNM1, KIAA0408, ARHGEF5, FRAT2, NDRG1, AKAP14, RUBCN, IGSF9, HDHD3, ADAMTS4, IRF7, DEPDC1, IL33, PTGFRN, PKP2, PLEKHH2, FAM221B, RNF39, FXYD4, NUSAP1, ZNF750, SPTBN2, C1R, SLC22A15, PLCH1, SMOC2, STK32C, LEAP2, GCHFR, ALDH1A2, SH2D4A, RFFL, ZFPM1, METTL9, ROGDI, SLC30A2, PADI6, MAMDC2, GALNT6, STAR, FAM13A, CD109, SP140, DRAP1, CLMP, SLAMF7, LPAR4, PLEKHG5, CFAP70, SACS, NPC1, EOGT, AQP9, MSMO1, WNK4, CACNA1G, SYT9, GRIK5, CFAP74, ACSM1, DUSP4, B3GNT6, PHETA2, SRRM3, EPHA1, SKA3, RCN3, PAPPA, KCNE4, CFAP91, ISYNA1, USP2, CD7, MCF2, MYO1D, RGS10, CBS, STON1, TRPA1, MAGEL2, RGS20, LRATD1, AK7, MRS2, TMEM200A, COL28A1, GPR34, PADI1, FGF10, ACMSD, PRSS8, CACNG4, PFKFB4, RORC, MGST3, TFF3, RDH11, SCN9A, CNKSR1, MPDZ, DNAH2, NRG2, UGGT2, S100A13, MAT2B, SERTM1, DCHS1, SLC35D3, DACT3, NKD1, ILDR2, KHDRBS3, ESR1, GPR18, ADGRV1, NMNAT3, LIPH, GRID1, KIAA2012, WNT2, MEIS3, HOOK2, FOLR1, IGF1, DACT1, SGCZ, DCK, NUGGC, NPR2, FBN2, APLN, PLEKHA4, VIPR2, ZNF157, HR, TGIF2, AQP7, WFDC1, ANGPTL2, CDCP1, CHDH, AMOTL2, TINAGL1, ENPP1, SLC2A13, PLN, SPAG17, ABCC5, KIF15, SALL2, GUSB, CFB, PMEPA1, LDHA, ITPRID2, LSR, SEC14L3, SAMD11, TMEM132B, HMGCR, TGFB2, RASD1, RGMA, PIK3R1, ENPEP, OGN, DCPH1, DNAI4, DBX2, PEG10, ASL, CUX1, CA6, CDHR4, LUM, CR2, IFI44L, PLEKHG3, RNF186, CTSO, LOXL1, UAP1, NUAK2, IGF2R, CAPG, CELF2, CFAP46, MYD88, ARHGEF6, HOXA9, GDPD2, IBSP, RBKS, FCHO1, PPM1L, TUBB, EFNA2, CEBPD, STMN1, MOCS1, MEX3A, DAPK1, LXN, MMP16, RFC2, TLCD5, B3GALT1, LAYN
Column: 40104_2025_1318_MOESM2_ESM.xlsx-S4-Table_S4_List_of_differentially_expressed_genes_DEGs

Paper: PMC12784515 (part 1 of 7)
